Paper: PMC12146647
Source: Rummagene, which extracts columns of genes from supplementary tables. Genes are given as human symbols even where the study used another organism, and not in the table's order.

Column: main.nxml-Table_I-Gene
Genes (12): CD96, CSNK1D, FLVCR2, MAK16, MBLAC2, MUC5B, NOTCH1, OR10Z1, PKD1L3, POU2F2, SPATA31H1, TTN
